Paper: PMC11119902
Gene lists read by software from the paper's tables and supplementary files (Rummagene). Names were converted to human gene symbols, whatever the organism studied; row order is not kept.

Column: cimb-46-00300.nxml-Table_1-Gene
Genes (15): TUB, CDH23, OVOL2, TGFBI, CRYGD, OCRL, TULP1, ABCA4, PRDM5, LSS, MYOC, RP1L1, PDE6B, CLRN1, ZNF469

Column: cimb-46-00300.nxml-Table_2-Gene
Genes (7): ABCA4, OCRL, TGFBI, CRYGD, PDE6B, MYOC, RP1L1

Column: cimb-46-00300.nxml-Table_3-Gene
Genes (8): LSS, CLRN1, TUB, TULP1, ZNF469, CDH23, PRDM5, OVOL2
